Source: Rummagene, which extracts columns of genes from supplementary tables. Genes are given as human symbols even where the study used another organism, and not in the table's order.

Genes (6): BAP1, KDM5C, MTOR, PBRM1, SETD2, VHL
Column: v1.xml-Table_2-Unnamed_0

Paper: PMC5984192
